Paper: PMC9988797
Source: Rummagene, which extracts columns of genes from supplementary tables. Genes are given as human symbols even where the study used another organism, and not in the table's order.

Column: 11060_2023_Article_4253.nxml--Gene
Caption: driver mutations in meningiomas, other prognostically important genomic alterations have since been uncovered (Table **1**)  Genes implicated in meningiomas and meningioma developmentNF2TRAF7KLF4AKT1SMOPIK3CAPOLR2ABAP1SMARCB1SMARCE1BRAF (V600E)CHEK2PTENCDKN2CTERTp
Genes (13): AKT1, BAP1, CDKN2C, CHEK2, KLF4, NF2, PIK3CA, POLR2A, PTEN, SMARCB1, SMARCE1, SMO, TRAF7
